Source: Rummagene, which extracts columns of genes from supplementary tables. Genes are given as human symbols even where the study used another organism, and not in the table's order.

Genes (5): ATG3, ATG4B, ATG5, ATG7, BECN1
Column: fimmu-15-1505752.nxml-Table_7-Spearman_r

Paper: PMC11743960
